Paper: PMC9950529
Gene lists read by software from the paper's tables and supplementary files (Rummagene). Names were converted to human gene symbols, whatever the organism studied; row order is not kept.

Column: main.nxml--Complex
Caption: of the circadian complexes were calculated as described in Methods using values indicated in **Table 1**  Molecular weights of the circadian proteins and complexesPER–CRY–CK1CLOCK/BMAL1PER1PER2PER3CRY1CRY2CK1δCK1εCLOCKBMAL1
Genes (7): BMAL1 CLOCK CRY1 CRY2 PER1 PER2 PER3
